Gene lists read by software from the paper's tables and supplementary files (Rummagene). Names were converted to human gene symbols, whatever the organism studied; row order is not kept.

Genes (21): ADRA1A, AGXT, ANKRD17, ATMIN, C1QL3, CDO1, CNTN3, CYP17A1, DIAPH2, FBN2, FOLH1, FUT7, GRIK1, PLA2G4A, POLI, RIMS2, SLC17A5, SLC22A4, TDRD15, UGT1A5, ZNF569
Column: 40851_2018_Article_120.nxml--H_sapGene
Caption: Comparisons using the EdgeR method ([29] Robinson et al., 20**1**)  Top 50 transcripts differentially expressed in wild-type and mutant-type strainsDIAPH2RIMS2POLITDRD15CYP17A1FBN2SLC17A5ADRA1ACDO1ZNF569FUT7FOLH1ANKRD17SLC22A4C1QL3LOC105373057AGXTATMINRRSS12CNTN3GRIK1UGT1A5PLA2G4ALOC106073088

Paper: PMC6329061
